Source: Rummagene, which extracts columns of genes from supplementary tables. Genes are given as human symbols even where the study used another organism, and not in the table's order.

Genes (26): CIITA, IFNA13, IFNA14, IFNA16, IFNA17, IFNA21, IFNG, KIR2DL1, KIR2DL2, KIR2DL3, KIR2DL4, KIR2DS1, KIR2DS3, KIR2DS4, KIR2DS5, KIR3DL1, KIR3DL2, KLRC1, KLRC2, KLRC3, KLRD1, LTA, MICA, MICB, NFYA, NFYB
Column: jp9-7-119-s001.pdf-0-IFNA10

Genes (27): ACKR2, ACKR4, CCL11, CCL2, CCL21, CCL23, CCL24, CCL25, CCL27, CCL3, CCL3L1, CCL3L3, CCL4L2, CCL7, CCR1, CCR4, CCR5, CCR7, CCR8, CXCR4, CXCR6, TAFA1, TAFA2, TAFA3, TAFA4, TAFA5, XCL2
Column: jp9-7-119-s001.pdf-1-CCL4L1

Genes (20): C3, C5, CCN1, CKLF, CMA1, CX3CL1, CXCL17, EDN1, EDN2, EDN3, FGF10, LECT2, PROK2, SAA1, SAA2, SBDS, SEMA3A, SEMA3B, SEMA3C, SEMA3D
Column: jp9-7-119-s001.pdf-5-IGLV5-39

Genes (25): CGB1, CGB2, CGB5, CGB7, CGB8, CHGA, CHGB, CLCF1, CLEC11A, CMTM1, CMTM2, CMTM3, CMTM4, CMTM5, CMTM6, CMTM7, CMTM8, CNTF, CORT, CRH, CSF1, CSF2, CSF3, CSH1, CSH2
Column: jp9-7-119-s001.pdf-6-CGB3

Genes (20): CCN3, LTBP3, LTBP4, MDK, MIA, MLN, MSTN, NDP, NENF, NGF, NMB, NPFF, NPPA, NPPB, NPPC, NPY, NRG1, NRG2, NRG3, NRG4
Column: jp9-7-119-s001.pdf-7-LTBP2

Genes (10): ACVR1C, ACVR2A, ACVR2B, ACVRL1, ADIPOR1, ADIPOR2, ADRB1, ADRB2, AGTR1, AGTR2
Column: jp9-7-119-s001.pdf-8-ACVR1B

Genes (20): IL13RA2, IL15RA, IL17RA, IL17RB, IL17RC, IL17RD, IL17RE, IL18R1, IL18RAP, IL1R1, IL1R2, IL1RAP, IL20RA, IL20RB, IL21R, IL22RA1, IL22RA2, IL2RB, IL33R, IL36R
Column: jp9-7-119-s001.pdf-9-IL13RA1

Genes (10): LGR4, LGR5, LGR6, LHCGR, LIFR, LTBR, MC1R, MC2R, MC3R, MC4R
Column: jp9-7-119-s001.pdf-10-LEPR

Genes (19): PTGER2, PTGER3, PTGER4, PTGFR, PTH1R, PTH2R, RARA, RARB, RARG, RORA, RORB, RORC, RXFP1, RXFP2, RXRA, RXRB, RXRG, S1PR1, S1PR2
Column: jp9-7-119-s001.pdf-11-PTGER1

Genes (29): SDC1, SDC2, SDC3, SDC4, SORT1, SSTR1, SSTR2, SSTR5, TACR1, TEK, TGFBR1, TGFBR2, TGFBR3, THRA, THRB, TIE1, TNFRSF10C, TNFRSF10D, TNFRSF11A, TNFRSF12A, TNFRSF13B, TNFRSF13C, TNFRSF14, TNFRSF17, TNFRSF18, TNFRSF19, TNFRSF1A, TNFRSF1B, TNFRSF21
Column: jp9-7-119-s001.pdf-12-SCTR

Paper: PMC11175735
